Source: Rummagene, which extracts columns of genes from supplementary tables. Genes are given as human symbols even where the study used another organism, and not in the table's order.

Genes (7): EBF1 HCN1 ITPR1 RNF146 SLC4A7 ZMIZ1 ZNF365
Column: oncotarget-07-85483.nxml--Gene_s
Caption: Clinic stage. However, the cases BMI were significantly lower than the normal groups (p =0.0**2**)  Allele frequencies in cases and controls and odds ratio estimates for breast cancerLINC01101-GLI2ITPR1SLC4A7HCN1RPL26P19-MAP3K1EBF1RNF146KLF4 - RPL36AP6ZNF365ZMIZ1PTHLH - CCDC91USP44-PGAM1P5

Paper: PMC5356751
